Paper: PMC3393728
Source: Rummagene, which extracts columns of genes from supplementary tables. Genes are given as human symbols even where the study used another organism, and not in the table's order.

Column: pone.0039744.s004.xlsx-Sheet1-Unnamed_4
Caption: more probes for which expression correlated with gestational age, (530 had a p-value <0.001) [**Table S1**]  Probes whose expression levels co-varied with gestational age with a p<0.001 by Pearson’s regression. (XLSX)  Click here for additional data file
Genes (410): FLRT2 CFAP20 CEP76 SV2A PEAK1 NREP CAD CPZ MSX1 ASB16 UBE2D1 GIT1 SLC22A17 SFRP2 PIAS3 MRFAP1L1 BTBD7 SYNGR1 GDF6 DOCK11 FXYD6 MAP3K14 IL18R1 HS6ST2 FBN2 DUSP4 HLA-DRB3 P3H4 EFCAB12 DLG5 GCOM1 EEF1G CBFA2T2 HSCB KIAA1328 COL1A1 TRIM13 KLK8 LRRC23 LDLRAD4 MVB12B SLC2A4RG CCN5 ZBTB8A WNT5B WFIKKN2 DENND2A LSAMP JTB EDC3 PHF13 KRABD3 SMARCA1 SEPHS1 ZNF641 CHD4 CHRM2 OLFML3 HMGCR ZC3HC1 SCX ZFP64 KLK6 CCL18 APPBP2 COL5A1 PLAC1 FAM171A1 CERS5 ABCD3 RCN1 ZNF821 RPL39 FANCB RAC3 GRID1 RHOBTB1 HMGCS1 WDR36 ZNF263 PLIN2 PTDSS1 TMEM263 MYL6B CTHRC1 TTC3 ZBTB5 MAGEL2 GKN2 CBX1 ABRAXAS1 ADNP PDIK1L GLT8D2 GDPD5 MIA3 FAM193A TLE6 SGCG CBLN4 TTC27 PTPRT CBX2 SLC25A1 RBM5 TOP2B SVEP1 JCAD ZNF592 GALNT18 E4F1 ABHD17A IL33R NIPSNAP3A CDC25A KRT7 HDAC1 RBM12 DENND10 COPS4 OLFML1 ZNF512B CCDC184 RYBP ZNF627 PPIA CCND2 DMRT2 LAMA2 MDGA1 CHST12 SPDL1 SNAP47 SLC31A1 VCAN CALHM4 PABPC4L ZNF280C SLAMF9 NPAS3 PITX1 BET1L RPL35 HMGB3 AUTS2 TMSB15A ZBTB24 GSC CIRBP USP22 IL11RA TRO COL6A1 DIO2 COL1A2 VMO1 DKK2 DNPEP FGFR2 AP5Z1 TMEM209 CYS1 SCML2 DBN1 MDK DIP2A TMEM18 CSRP2 TCF21 GPR34 DOLPP1 H2AC12 LGI4 TPSG1 GOPC ADGRB2 CDK2AP1 IL24 FSCN1 PLPP5 CNTNAP2 ZNF775 DKC1 NELFE SLC39A13 PSRC1 COL6A2 CLRN2 ZNF3 PKIA MACIR ZFP82 TMEM231 OBI1 GNAS RBKS GINS4 PRC1 OGG1 FAM169A EGFL6 MTIF3 CPXM1 COL5A2 TYW5 FDCSP SRSF7 TMEM258 KCTD12 CACNB4 CYTL1 EDN3 ZNRF1 SCARF2 RPL10 ATAD2B LUM SPAST PDK4 POLR3G TMEM216 ATP7A RPL3 SCN8A LOXL1 TMEM98 ARMCX2 NUAK1 FGD4 PRRC1 CNTROB TTC28 A4GALT COL24A1 ADGRL1 RPL23A NCAM1 NDUFAF6 TMEM121 MEX3A NOL6 FBXW10B SYNC CRLF1 MND1 DOCK10 OR6T1 CCDC88A ZNF75D POLE2 ADAM33 DDAH1 FANCE HTRA3 RPS10 STOX2 CLEC11A SLAMF1 ZNF219 ITGAV HMGN2 RPS16 ATAD2 SAA4 COPZ1 UBE2E3 TRAF1 SAA1 GPR63 FUS LUZP1 MAGED2 RPS7 IGDCC3 WNT4 COL11A2 EML4 HSF2 MAP2K4 GOLGA7 MRPS6 MED9 EXOC7 BCL11A CMTM3 PROC TP53RK EFEMP2 GLI3 CFH ALCAM TDO2 LANCL2 BMP6 H2AC7 EML1 PDE11A CRABP1 ALKBH4 LIG1 FKBP5 BACH2 GRIN2C PEX3 C1QTNF3 PDLIM2 KLK7 SFTPA2 CUTA SNX30 NAP1L3 MFAP4 ABT1 NEURL1B CABLES2 OLFML2A SNRPC CASK PIANP HNMT LRRTM2 TCF3 SAA2 HAAO TFB2M RPS3A ZNF786 UBC HSPA2 PYCR1 SMO NAP1L5 BAHD1 KLHL9 SUV39H2 TMSB10 AKR7A2 METRN SEC24D POLR3B GGT5 ADAM12 CDC42BPA SCN2B SLC38A4 KBTBD6 VOPP1 SLC9A7 SEC13 VMA22 EIF3D HLA-A ILDR1 BARD1 SYCN GALNT15 SCAND1 MAP3K20 EPHB3 FARP1 KCNA4 TMEM243 OXER1 EIF4ENIF1 NDST1 PDGFC CSE1L OSCAR KIF26B PCDH12 C18orf54 INPPL1 SRRM3 RSPO2 GGH CILP2 BCL2 CRYGD PCOLCE SAMD5 HAUS2 GLI2 PDE4A TMEM39B AJUBA ZNF850 RPL10L KCNE5 DEPDC5 CYP51A1 ATP1B2 ANKMY2 IGDCC4 FAM89B GFRA2 BEX3 HNRNPA1 YIPF5 NYNRIN DSCC1 CNIH3 PJA1 LAPTM4B SOX11 VAT1L PENK KBTBD12 EFS ZNF212 CALML4

Column: pone.0039744.s008.docx-0-Name
Caption: genes in all were tested with a range of significance in the array data (**Table S5**)  20 genes studied in expanded sample set of 120 by qPCR. The replicating group comprises genes whose mRNA levels had a significant relationship with gestational age in the qPCR expanded study. The non-replicating group are those genes whose mRNA levels did not achieve significance against gestational age in the expanded qPCR study.(DOCX)  Click here for additional data file
Genes (21): CHRDL2 MSX1 SMO BMP8B HDAC1 CXCL14 DSC1 GLI2 COL1A1 MDK FOXP2 GRID2 HSD11B1 UBIAD1 GLI3 TIMP3 MATN3 PITX1 TGFBR1 IL33R COL1A2

Column: pone.0039744.s006.docx-0-GeneSymbol
Caption: w_NBW vs. >37 w_NBW, 64 probes passed an FDR correction for multiplicity of q<0.05 [**Table S3**]  Probes whose expression levels were significantly different between gestational age groups with FDR corrected pvalue of <0.005. (DOCX)  Click here for additional data file
Genes (37): AXIN2 FBN2 MATN3 DOCK10 RP2 MTR ANKRD11 UTP14C PKIG LDHAL6A PABIR2 ADAM12 MFAP4 PITX1 FBXL5 ARHGAP42 FGF3 KCTD12 CRACDL OAF CNTNAP3 RFLNB CCND2 ALG2 SMG5 TCF21 CAMTA1 KCNE5 TPD52L1 AUTS2 CHSY3 SBF2 AMZ1 BMP8B PRC1 CNIH3 MSX1
